Gene lists read by software from the paper's tables and supplementary files (Rummagene). Names were converted to human gene symbols, whatever the organism studied; row order is not kept.

Genes (27): ADAMTSL1, ANKRD30A, CNNM1, CTAG2, DHH, DNTT, EIF3L, ELN, FGF7, GNB4, GPC3, GPRASP3, ICAM4, MSI2, NR0B2, OR10J1, OR12D3, PGAP4, PNPLA2, PORCN, RYR2, SEMA3B, SOCS3, TAS2R16, TBX6, TCEAL7, TP73
Column: srep00637.nxml--SYMBOL
Caption: were unchanged, those of a number of CpG sites were altered by silencing miR122 (**Table 1**)  Top 30 genes with promoters differentially methylated in control and miR122-silenced Huh7 cells. Values indicate methylation levels. Values in ‘Differences' indicate quantitative differences in methylation levels of target gene CpG sites. Higher values indicate greater methylation levels. Genes in bold and highlighted in gray means greater methylation; others were less methylated in miR122-silenced Huh7 cellsGPC3FLJ30058EIF3S6IPBHLHB9PORCNMSI2DNTTSEMA3BRYR2TCEAL7NR0B2SOCS3TAS2R16OR12D3ADAMTSL1TBX6ICAM4C9orf125ELNANKRD30AOR10J1TP73CNNM1DHHCTAG2GNB4PNPLA2FGF7NTE

Paper: PMC3434395
